Gene lists read by software from the paper's tables and supplementary files (Rummagene). Names were converted to human gene symbols, whatever the organism studied; row order is not kept.

Genes (11): B3GAT1, CD69, CD96, KLRC1, KLRC2, KLRK1, LILRA5, NCR1, SLAMF6, SLAMF7, TIGIT
Column: DataSheet_2.docx-1-NK_cells_features
Caption: The antibodies used in this study are listed in **Supplementary Table 1**  Click here for additional data file

Genes (9): B3GAT1, CD69, CD96, KLRC1, KLRC2, KLRK1, LILRA5, NCR1, TIGIT
Column: fonc-12-1023510.nxml--NK_cells_features

Paper: PMC9677112
